Paper: PMC4339826
Source: Rummagene, which extracts columns of genes from supplementary tables. Genes are given as human symbols even where the study used another organism, and not in the table's order.

Column: v1.xml-Table_2-Unnamed_0
Genes (22): TMEM258, CSGALNACT1, GSTM4, APOBR, LILRB3, C4B, RHD, POC1B, DOCK7, CLCN6, GSDMB, GRINA, MAP2K5, FLOT1, LILRB2, SIDT2, NECTIN2, ORMDL3, SLC44A2, HLA-B, SLC44A4, FADS2

Column: v1.xml-Table_3-Unnamed_0
Genes (24): ALAS2, ITGB3, SELP, IDO1, PLA2G7, IFIT3, ARHGEF40, FCGR1A, GUCY1A1, HCAR2, MYADM, CXCL5, MME, ITGA2B, CLU, AQP10, BTN3A1, EBF1, ESPN, HLA-F, CPA3, PPBP, PKHD1L1, ALPL

Column: v1.xml-Table_4-Unnamed_0
Genes (9): SULT1A1, LIN7C, TUFM, ETV5, MTCH2, SPNS1, AAGAB, CLN6, PTPRJ
